Paper: PMC7140005
Gene lists read by software from the paper's tables and supplementary files (Rummagene). Names were converted to human gene symbols, whatever the organism studied; row order is not kept.

Column: cancers-12-00770.nxml--Target_Gene
Caption: five digestive system cancers, such as receiver operating characteristic (ROC) curves, sensitivity and specificity (**Table 5**)  The diagnostic value of circRNAs in digestive system cancersOSCCGCCRCHCCPC
Genes (11): CDK4, CDK6, FBLIM1, JAK2, PCK1, RCAN1, SET, SOX2, TCEAL1, TIMP3, YAP1
